Paper: PMC12222324
Gene lists read by software from the paper's tables and supplementary files (Rummagene). Names were converted to human gene symbols, whatever the organism studied; row order is not kept.

Column: fonc-15-1598868.nxml-Table_1a-Target_genes
Genes (6): CCNB1, CCNF, CDC25B, KIF20A, PLK1, SKP2
